Paper: PMC12721125 (part 106 of 164)
Source: Rummagene, which extracts columns of genes from supplementary tables. Genes are given as human symbols even where the study used another organism, and not in the table's order.

Column: peerj-13-20467-s006.xlsx-c5_go_v2023_2_Hs_symbols-Unnamed_401
Genes (447): TNFAIP3, DDRGK1, MYO18A, DCLK2, NTN1, DEFA4, RBM47, CRY2, SLC10A7, S100A9, GDF7, NDUFA3, DRC1, HMX3, RPS3, GRIN2C, ROCK1, ESPN, FUT7, TMEM67, MLH1, PSMB10, LGALS9, RFC3, SMARCD2, LZTS1, SHISA7, CYP4Z1, GSTP1, DHX33, NBR1, SHISA6, FZD2, MGMT, FKBPL, SLC6A20, LATS1, FGF3, GPR45, GOLGA6C, SH2D1A, TLE2, RHOBTB2, GABRA1, SLC43A1, SLC9A3, PKDCC, EPHB1, OR7A10, LIN28A, TAOK3, ZNG1A, HLA-A, KCTD5, VNN1, PARP1, UBE2K, GPR146, ZHX2, PDGFRA, MYEF2, REEP5, WNT1, TRIM64, NUDT21, THBS4, ID4, HES1, TAF12, LAMP3, ISLR, HGF, KLF7, PPP1R3B, SPP1, SLC25A4, KCNC1, GINS4, MAD2L2, SUPT7L, SPN, IL36RN, SF3B4, NOD2, ZC3H12A, DLG1, KRTAP10-6, DCAF8, VAMP2, PRAM1, TMEM87A, MIMS2, SPTB, DPEP2, HCLS1, POLG, HEATR1, LRRK2, DDX60L, STING1, IL18, NAF1, IL33R, DOT1L, IFNG, MAPK13, OR8D4, IL1RAPL1, MEIS3, LRWD1, IWS1, PPT1, SLC17A3, HSP90AB1, CMPK2, NFATC2, PRMT6, NLE1, TLR2, SLAMF1, DRD4, SLC15A4, TSC1, PCBP4, PM20D2, VCAM1, GNAZ, CNGB3, SH3GLB1, IL1RAPL2, KRT34, SFN, TSPYL2, DVL3, NKAIN3, MEFV, SURF4, OR5T3, TRIM6, SLMAP, TMEM37, SORBS1, ENTPD7, LAT, PRAMEF9, KCNK6, H1-0, PRMT1, FMR1, OR52E8, LHB, KCNN4, SEC24B, LAMA2, EPHB2, HSPA5, HLA-DRB1, LY96, FCN3, HMGB1, HTR6, TACR1, SLC6A9, SEPTIN12, MLKL, FN1, KMT2E, DLG3, PKD2, KIR2DL4, NEDD4L, GHRL, PTK2B, ITK, MID1IP1, ERBB2, PKP1, SRF, PGM5, IL16, RIT2, SIRT1, HPS6, DNAJC15, F2, PARVG, PRODH, H2BC1, SLC25A1, MEF2C, RPH3AL, MIF, MESP2, CRTC3, JAG2, NCAPH2, NTN4, GBP6, NUP42, MAP4K2, PRXL2C, XRN2, GPLD1, TNNT2, TDRD1, SCGN, LAMC1, FOXA1, RNF113B, ZFP62, S100A13, IRS2, MYOF, SMARCC1, FUZ, PAG1, TTC36, TRIB3, ZNF277, TUBB, RSAD2, DUOXA1, RANBP2, FAM8A1, PPP1R13L, GRIN3B, FBXO5, P3H4, PDCD4, KLRC4-KLRK1, MMUT, SLC22A9, NGFR, PTGS2, DEFB1, SLF2, PRKCI, MRPS17, PDGFA, HOXA10, SEMA5B, FOXD1, PEA15, H3-5, TLK2, SNRPC, GBX2, NKAP, PSME4, NEUROG1, NOS1AP, HOXD10, GALNT4, FXYD4, CYP19A1, KLF10, DOK3, PARK7, TRPC5, PTEN, PIK3R2, RUNX1, L3MBTL1, KCNA2, OR6C4, TNFRSF1B, KANSL1, NTRK2, SLC25A46, MYLK, CXCL1, SH3BP4, DSCAM, DSG4, TP73, KMO, RYR1, KLF2, SMAD7, SH2B3, USF1, NOTCH2, MINK1, GPR37, EIF5A, HIRA, DNAAF1, HHIP, OR1B1, WDR13, ILK, LNX1, HSPB1, GPR68, RAD51C, LPIN1, MYH13, DDX10, STX3, KIF15, TOR2A, RHOQ, SERPINB5, GPER1, TTC21A, CUL3, DNAH9, RETREG1, MAGEC2, DIP2A, SATB2, KDM1B, DHFR, SLC5A1, RTN4R, NMUR2, GORAB, DERL2, NSD1, CREBL2, KCNJ16, IL36A, SH2D3A, ESRRG, PINK1, NPPA, HPSE, GNB1, KMT2A, TIPRL, PNCK, GRM1, MAT2B, VPS72, PTPRJ, RDH12, PPARD, MAGI2, MVB12A, TGFB1, FAM20A, PDCD10, NPR2, NMI, EPHA4, PITRM1, THRA, POMC, IFNL2, SNX6, TOMM6, PLPP3, NGF, TEKT1, DPM3, TNS1, TNS2, KANSL2, GLUL, NAV2, PIPOX, FOLR1, RB1CC1, CXCL12, EIF2S1, PEX2, TAF11, TLK1, KCNJ8, NLGN3, PAIP2, DOP1A, PARD6A, IGSF11, VPS16, PSMD14, OTX1, HNRNPAB, STK11, IL1A, KCNJ2, POLR2H, SMO, TMED7, FSTL4, PLXNA3, WDTC1, LYZ, TSPAN8, SOD2, FBXL8, PIK3CG, SEMA4B, GTF2I, TNFRSF11A, KLRD1, IVD, ENTHD1, STAU2, ERN1, MYOM2, SOX15, DKK1, GATM, LRP8, S100A10, PRKDC, CXCL16, PAX8, JMJD8, HTR2A, VPS35, ENO1, PPP2R1B, TUBB3, SYNPO2L, NOXRED1, RTF2, MEX3D, IFT57, KIF17, PDE3B, SCARF1, MNAT1, XCL1, IL10, OR1D4, TYW5, MGST2, ZFYVE19, EXOC7, HSPA8, TEAD4, SMPD4, MANF, EIF2AK4, GOLGA8J, SEPTIN9, ELL3, MPDZ, SLC9B2, PATE1, NLGN1, PSRC1, TTC12, EMD, ULK1

Column: peerj-13-20467-s006.xlsx-c5_go_v2023_2_Hs_symbols-Unnamed_402
Genes (447): EIF2S2, TTC21B, PAK3, GRM6, MRPS18A, DERL3, SEMA4C, KDM2A, VSIR, TTL, TLK2, UNC13B, NCAM2, JAGN1, PIKFYVE, FXN, MTCH1, PRNP, EPHB3, SHARPIN, MAGEC3, DLG4, MIF4GD, PCM1, PGGT1B, TLR9, LHCGR, PJA2, PSME1, LMO3, SH2D3C, DDX11, GOLGA8K, IL7R, GDF2, SLC6A3, EVPL, VPS18, SNAI1, SCN10A, DTX3L, EXOC8, SNX7, NAA60, HMGB2, HLA-DRB3, IL13, OR8G1, HLA-DMA, TACR2, MKLN1, POLG2, KCNA5, PDCD6, NOLC1, SLC9C1, SERPINF1, PAX8, GOLGA6D, DSTYK, SLC39A10, EP300, FXYD5, HNF1B, KMT2E, IST1, H1-1, STMP1, IGSF21, PTPRS, FLRT2, LHX2, NSD2, CRY1, RTN4, TNFSF11, OR52H1, SCAMP5, PDE3A, TDRD12, KCNJ18, PTEN, DEFA5, SH2D1B, NPC1L1, IFT74, OR5V1, LPIN2, WDR48, MYRF, CYP26B1, GRM5, PDGFB, GALNT5, OR7A17, PATZ1, SLC7A1, NDUFA5, IL2, SERPINF2, PAIP2B, NETO1, TMEM38A, S100A10, SOX17, PREPL, POLR2I, DHX36, GBP7, PDGFRB, FANCI, HSPA8, SLC9A5, HRAS, POPDC2, RELA, JUP, FBXW7, MIF, PPARG, SLN, NIN, PKIA, TBX2, PSEN1, SEMA6A, SIPA1L1, KANSL3, MGA, GTF2IRD1, SLC25A46, DOK4, SPON2, PLXNA4, KIF19, KANSL2, TUBA1A, TNFRSF11B, OPA1, THBS1, MAP1B, LAMC2, KLF3, PRDM11, ROCK2, POMK, PATE4, MYOF, ERP29, TRIM64B, ERBB3, IFNL3, CYP51A1, GPR50, NMT1, LYZL4, NFATC3, GNPAT, NCAM1, DPYD, PLAA, SLC5A10, SMARCD3, DPF1, TEKT2, EBI3, LAMP5, EMP2, NLRC3, LSM6, DZIP1, IRX1, ZC3H12B, KCNK7, GDNF, FUT9, HSPD1, TPMT, EIF4E, PCNA, FN1, HRG, RFC4, GLYR1, METRNL, TUBB4A, TTN, SCN11A, STK25, MOB1B, SF3B5, CUL4A, HLX, CRYAA, HTR7, RLBP1, GPR148, KEAP1, KRTAP10-7, RDH13, LSM1, IL21R, HIF1A, NOTCH2NLA, PLA2G7, LATS1, HAVCR1, NPTN, TACR1, PTPA, DHODH, SEMA3C, UBQLN1, MTCL1, RBM47, MAPK14, RPAP2, STX4, IL33R, RAD9A, S1PR1, CNP, DRG1, SPTBN1, KCNQ1, FANCA, LATS2, LAMA4, SLITRK1, CXCL10, HEXIM1, PRR5L, KLRF2, KLF11, FCRL3, RAD51, SLC25A10, WNT5A, WAC, LYN, IL1A, SLC11A1, TMEM119, MYH14, ZNF207, REEP6, PRMT2, HDAC2, NKAIN4, PMPCA, PKP2, SYNGR1, MYLK2, WASF3, GPR12, ELL3, ZNF513, DRD5, TOMM7, RYR2, FOXG1, LRRK1, IL37, EPHB2, JAG1, MLST8, SLC17A4, MYF5, RUNX2, CXCL8, ZNG1B, NOD2, SFRP1, STK11, CNNM2, RHOC, FREY1, SMARCC1, PLSCR1, MRE11, NUBPL, LRRC24, SNUPN, MMP2, TOR3A, SBDS, PSMB11, SEPTIN2, THSD4, PKD1, RYK, MAGEL2, TNIK, OR1C1, EPB42, DNAI1, SHANK2, IL36R, NLRP3, SPOCK2, KLRK1, HGS, NDC1, TECTA, TNS4, MICA, NLGN4X, NOS2, ELOA, MEGF8, FOXC1, ZNF580, PARN, PROP1, KLK3, DNAJC19, SNRPD1, GABRA2, RIPK2, MGAT3, KCNK2, IDH1, OTX2, FGF4, FZD3, DIP2B, XBP1, TMED2, SYF2, HNRNPC, FNBP1L, JAM2, NUP50, FBXO10, MAP4K3, TNFRSF11A, PRKCZ, LRR1, PGP, DOP1B, ZBTB7A, HTR2B, RHOT1, HOXD9, RSAD2, SIRT6, RASA3, KYNU, DLG3, GNA12, FXR1, ENPP1, SMARCC2, OR6C6, DCK, TTBK1, HSPA1A, TOMM70, SHB, OR1D5, NGFR, GPRASP3, ID1, IL18R1, DEFB103A, TRARG1, PPP1R3C, FAP, ISL1, GPIHBP1, TAF11L11, F2RL2, SPART, RBBP6, KCNK1, TAF4, PRDM1, TRPC6, TRIM65, TTC17, MAVS, RUNX3, CXCL13, ZFX, KIT, HES5, HOXA11, KMT5A, SLX4, PDE4A, SMR3A, PRKACA, TMEM88, PTK2, TUBB1, NTNG1, TMED9, SLC43A2, H3-7, GNG13, MYOT, ETS1, DCTN1, NNT, YWHAE, GHSR, SH3BP5, PCID2, USF2, KCTD6, VNN1, IL36B, MAP1A, IL1B, GTPBP2, PMVK, TLN1, CRLF3, NAT10, DDX3X, KCNC2, KRT35, LAT2, NUP98, PARD6B, NPPB, GRIN2D, EPHA5, KIF16B, VAMP3, SREBF1, DNAAF8, DUSP10, FUZ, SAA1, GREM1, PELI3, PRICKLE1, RAI14, GBA2, SRPX2, GPC3, TPM1, SHISA7, URB1, IYD, DEFA1

Column: peerj-13-20467-s006.xlsx-c5_go_v2023_2_Hs_symbols-Unnamed_403
Genes (437): FBXL12, DDI2, RPF1, FBXO11, NOD2, RFFL, PSMC1, RAE1, FCGR1A, OPHN1, TMEM278, SOSTDC1, PARD6G, ETS2, TMEM64, HTT, NAIF1, PTF1A, TEKT3, SMURF1, IL16, GOLPH3, LAMTOR1, MYH15, FXN, LMO2, SASH3, HAVCR2, HLA-DRB4, TULP1, GRHL2, IFT80, HESX1, TXK, KCNC1, IL2RB, PRKCB, GPRIN1, PML, RBX1, NLRP2B, DYNC1H1, PPM1D, MAP2K1, ID2, NKX2-5, TMEM38B, GRM6, POSTN, H3C1, SRI, MOB4, MYBL2, FYCO1, TTC21A, SLC9A6, RRAS, EPHB4, FAM13A, SYBU, OR52I1, NOX1, FANCM, LATS2, CUL5, PTK7, PLAC8, LEF1, EPG5, MZT1, PRKAA1, RHAG, PALS1, HIF1A, TAF4B, PKD2, TIMP1, DUS2, SNRPD2, SCN1B, HNRNPD, IL23R, PIP5K1A, PYCARD, KIF27, GGNBP2, SCN2A, IL18RAP, OR6C65, IFT20, GJA1, KRAS, CNR1, JMJD1C, SAMM50, GMEB1, NAPEPLD, MAP1LC3A, ZC3H12C, TXN, DNAI2, LYAR, MRNIP, HM13, SLC11A2, NDC80, DMAC2L, ILK, PHKA1, WWTR1, OR1D2, NIN, NUP54, KANSL3, CYP7A1, DISC1, LYZL6, GPR52, KLF13, DET1, TRPC7, SFN, SOX18, FZD4, LRRC41, KRT36, DEFA1B, THY1, CXCR1, LIF, TDRD5, DOK5, DPYS, ESR1, DNAI3, ITCH, DIPK2A, SH3BP5L, SEMA6B, GALNT6, IL4, MAPK15, SYT11, TOMM70, ILDR1, EPN1, PLA2R1, ROCK1, LMOD3, SEMA4D, WASL, NUMB, NR1D1, FOXE3, SYNCRIP, SIX1, USP50, PCBD1, MRPS18B, FLRT3, GPLD1, KMT5B, IL36R, SETDB1, PRTFDC1, LPIN3, TNK2, EYS, PLAT, SAMHD1, PKMYT1, MYF6, NCAPG2, JAM3, SMARCD1, MAIP1, PLCE1, MAD2L2, HSP90AA1, SF3B6, WBP4, MAX, SRC, HTRA2, WNT10B, PTGDR, HOXA13, FNIP1, ID3, CYP27B1, GTF2IRD2, MGST2, POLRMT, ZNF655, IFT56, H1-10, CXCL8, TPM1, GRIN3A, PRELID1, SNX8, PDE4B, CRNN, TUBB4B, VAMP7, SLC9C2, RYR3, LEP, TRIM7, KIF17, GOLGA8A, CXCL11, FGF5, ZDHHC16, SCARB1, MAGED1, KCNK9, IFNL4, DNAJA1, DCPS, TLN2, S100A14, GCAT, TRIM64C, SLITRK2, PARP1, FECH, GSK3B, TRAF3IP2, IRX2, PRKACA, RAD9B, PGLYRP1, NLGN4Y, DPF2, KDM5B, SLC25A5, LRRK2, KRTAP10-8, ECM1, NLGN1, SRRT, IL36G, NODAL, TACR3, SLC25A11, STAP1, NDUFA6, KCNC3, RYR1, ENTR1, RBCK1, PDE10A, KLF4, UFD1, LACC1, ERBB4, FXR2, CRY2, PCSK5, SHH, MEIS1, DNAJC27, LRRC4, TNKS, OR5W2, PPP1R3D, SASS6, TNFSF11, NOX4, PROX1, KANK1, GUSB, EME1, GPR21, RAN, MAP4K4, KNG1, PRKD1, EMILIN1, RETREG1, MAP1B, HSPA9, TP73, KIF23, SLC6A4, COASY, EPHA6, HDAC3, TOR4A, METTL14, ZC3H12A, MTMR9, EXD1, KDM2B, TNFSF18, RFC5, S100A8, CRYAB, IL27RA, SMR3B, NOTCH2NLB, POLR2J, MIF, SLC6A9, OVOL2, RHOT2, ZNG1C, SIGIRR, DUSP15, G6PC1, RHOD, PKP3, SMARCA5, PRICKLE1, PSCA, STK24, PMPCB, SLC5A11, TRPM7, LAMC1, KDF1, SUCNR1, FANCD2, PCNT, PSME2, TRIB3, USP6NL, GCH1, PDPK1, TNF, NFS1, SORL1, STXBP1, SEPTIN7, MLXIPL, NCAN, POU2F3, SMARCE1, EPPIN, FOXJ1, DLG4, HIP1, PERP, TAF11L12, OR1E1, GABRB2, NFATC4, SLC7A10, VSIG4, HSPA1B, SH3BP1, SLC46A2, HNF1A, TFAP2A, PDHA1, SMAD3, MITF, PCSK9, UCHL1, FTCD, SCIN, TWF2, SPTBN2, JAK1, SEMA3E, MYOZ1, ZFY, KCNJ2, KEAP1, PUM1, FXYD6, NTNG2, S100A12, HHLA2, SNCA, GOLGA8M, GPER1, E2F7, DELE1, PAX5, WDR77, METTL3, TCIM, KCNK2, ENPP3, HPGD, LSM14A, DPAGT1, HYAL2, KAT5, KLF2, URM1, RDH14, DUT, MYLK3, TMEM163, ITGA1, DEFB103B, EIF3A, GIT1, SIRT7, DEFA6, DHPS, DTNBP1, IL2, RNF112, PPARGC1B, SIPA1, NPPC, TUBB8, NPM1, VPS26A, PNP, NSD3, NBDY, PTGER4, PDGFA, GPR149, SFRP2, EIF4EBP1, HLA-DMB, TACSTD2, KLRK1, GNA13, IL1B, SLC17A5, SHISA8, MMP3, NFE2L2, LAMC3, IGSF5, HSD17B6, NR1H4, DCTN2, MARCKS, DRP2

Column: peerj-13-20467-s006.xlsx-c5_go_v2023_2_Hs_symbols-Unnamed_404
Genes (439): FEM1A, SYT11, GNAI2, SNRPD3, GPR27, NR1H2, FOXN1, NOG, SIGLEC16, OR52I2, OR1E2, DIRAS1, HSPD1, NUP58, DERL1, IRX3, HIF1A, UCN, KDM3A, HLA-DRB5, TRPM4, DNAI3, METTL3, ILDR2, MFHAS1, GRIN3B, PAF1, GRK2, PHKA2, PPP1R3E, EPHB6, GPR15, WNT10B, MAPK1, MZT2A, LEMD2, NAPA, OSR1, PPP1R9B, PPARA, SYK, EPN2, SLC35D3, PRKACA, KRTAP10-9, FAM13B, OR6A2, XBP1, NSMCE1, DOK6, SMAD7, SIRT1, NOTCH2NLC, SCN10A, NLGN2, SLC17A6, CYSLTR1, TADA1, MAPK3, SLC7A11, NOX5, PAWR, ZNG1E, SLC6A5, PELI1, KCNJ3, SEMA3A, TAF6, SCN8A, PKP4, KAT8, FZD10, MACROD2, DNAJC2, SIX4, DEFA3, NKX2-5, SMC1A, STK25, TDRD6, MAP1LC3B, ZC4H2, DTYMK, GOLGA8N, TOB2, NPC1, GJA1, RETREG1, GOLGA8B, PDHA2, KIF2A, SNTA1, DNAJB6, OR6C68, SOX2, SS18L1, PLAU, HYAL1, SLC25A12, LIM2, TAF11L13, GPR55, DPF3, RFWD3, KIF18A, GFER, HPGDS, PDGFA, IL1B, PSMC2, KMT5C, MSN, KDR, FAS, UVRAG, TFEB, TRAP1, LRRC4B, SCIN, TTC21B, IL27RA, ZEB1, STAT5B, VEGFA, RDH16, PNPT1, SEMA4C, PSMD10, LAT, GHRL, MAGED2, NUMBL, NCBP3, KREMEN1, TMEM168, COQ8A, TUBGCP2, SH3BP4, GPR173, MEOX2, ZNF830, TNNI3K, TPM2, FOXG1, IGSF9, NMNAT2, DGCR8, ERBIN, DMD, EIF3B, LGALS9, LTF, KCNMA1, NTRK1, SPTBN4, LOXL2, FGF6, EBF2, MYH9, RUFY3, FAXDC2, HNF1B, TAGLN2, GOLT1A, ECM2, EMILIN2, PBRM1, JMJD4, RHBG, PLN, HBEGF, SEMA6C, RPF2, KLF4, GSN, PARP3, KCNC4, DPM1, MYH11, RNF157, H1-2, GRP, PLCB1, ESR2, EIF4G1, TXN, SCAMP5, FZD5, PTK7, SLC12A1, TPM1, FBXO17, EZR, JUNB, NLGN3, EME2, VAMP8, SYT7, HMGA2, TYRO3, MRPS18C, TNFAIP3, PRCP, TOP1, SH3RF1, UNC93B1, E2F8, RB1, TP63, CXCR3, IFI16, PKDCC, MAP4K5, IL36RN, TELO2, SARM1, PCBD2, CXCL12, CXCR2, NME6, GABRB3, HSPA8, CROCC, SLC5A12, TNFSF4, LRRK2, PURA, GPNMB, RREB1, OR1D4, HSPB1, ITGA2B, TNF, LAMTOR2, KIF14, POLR2J2, PPA2, EPHA7, TRIM8, NDN, GTF2IRD2B, PUM2, HINT1, IL2RG, S100A7, MARVELD2, PRKCI, LPL, RHOU, PAX6, ZIC1, MARCKSL1, STXBP2, MPDZ, SFSWAP, PLAG1, NR1H4, DCTPP1, SMARCD2, SIRPA, SLN, KCNN1, DTNA, SMURF2, SLC9A7, FYN, MIXL1, OR7A5, NDUFA7, IFT25, LCAT, COASY, MBIP, MLYCD, FNIP2, RETREG2, SOX1, KMT2A, NTMT1, TM4SF20, LIG4, MTOR, ITGA5, H3C10, GALNT7, POFUT3, MALT1, MST1, SCX, SFRP1, MYLK4, RYR2, HOXA2, DNLZ, SLC15A4, SAMSN1, SHISA9, EPPK1, FCRL3, S100A9, IL4, KCNE1, EPHB2, SNX9, PWWP2A, MAP1A, KRT37, KLF5, PRKCE, PRF1, FBXL13, SOCS1, VPS26B, NOS3, SETDB2, ID3, NR4A3, ENTREP1, GYG1, SEMA4F, SEPTIN9, RALB, VSIR, FLT1, ETV1, PDGFB, TIE1, HLA-DOA, PF4, DPYSL2, DYRK1A, NDNF, PKIA, KISS1, IMPACT, LCMT1, XIAP, RHEX, SIGLEC10, MIF4GD, GJA4, TMEM53, HSP90AB1, SRC, PRRX1, SCO1, PSME3, GPRIN2, PDK3, KAT14, PUM1, IDH1, TRPV1, IL20, GMEB2, GPI, NFE2L2, HNRNPK, GCDH, IFNLR1, HDAC6, TP53, IL1RN, PTN, TTC29, DHRS7B, MYH2, NCAM1, PABPC1, NHERF1, KDM2B, PDCD4, SLITRK3, GAL3ST1, RAB3GAP1, USB1, TMEM9, NPR1, HOOK3, WNT3A, TEKT4, LAG3, ZC3H12D, CYP7B1, RBX1, ENY2, INPP5K, MSTN, CRYZL2P-SEC16B, TPCN1, NMS, PTGDS, TIMP2, MYOZ2, TRIM65, HEY1, INCENP, POU5F1, HIP1R, PDE4C, SSTR5, PRKCG, PPP3CA, TRPA1, DVL1, GAD1, ROCK2, NCBP1, SGK1, TAFAZZIN, SNCA, IL4R, TRIM16, FAM107A, OR8G3, DEFB104A, TUBB6, DUSP19, IDO1, SRI, WRN, SCFD1, PTPN11, RHOF, CX3CL1, IFT81, SNAP25, JAK2, DKK1, SORT1, PGLYRP2, SLC4A2, PDE12, LMO3, DEFB4A, DCTN6, CSF1, SLC25A17, VASP

Column: peerj-13-20467-s006.xlsx-c5_go_v2023_2_Hs_symbols-Unnamed_405
Genes (442): SARM1, RAB11A, GHSR, LSS, CX3CR1, HEY2, HMX2, IFT27, PRAG1, HEG1, RACK1, LYN, TPCN2, SLC6A6, MIPEP, OR6C70, IL6, PPIF, PCK1, ENY2, NUP62, KDM4A, TADA2B, PTEN, H3C11, ERC1, MAPK3, SAA1, MESP1, IFT70A, PBX1, LEP, KMT5B, SIRT2, GPAM, SH2B2, DTNB, RTN4, SGK2, PGLYRP3, MYH3, MTSS2, HSPB8, MYH14, HLA-DOB, KIT, PTPN6, IL2, SOCS4, PLCB3, TPR, GZF1, SLC5A2, CXCR4, ZBTB7A, TDRD7, PRKAR1A, PALS1, PTPN2, FEM1B, SSH1, GABRG2, SUN1, FAM161A, PPARGC1A, TGFB1, IL37, FAM20A, TAFA3, TREX1, RBBP8, TRIM68, MACROH2A1, IL4, LONP1, DERL2, PDE1A, GCK, DLG4, NR1H3, USP36, PDHB, PDE2A, HROB, DMPK, KCNJ11, TEKTIP1, DAB2IP, DEFA4, TNC, RETREG2, PSMA6, TAGLN3, SCRIB, SLC25A20, SH3BP5, MOAP1, VTCN1, IAPP, PGC, ZIC2, NMU, MALT1, EME1, KEL, ERBB4, MEF2A, RIMOC1, TBCE, HIPK2, OVOL2, PKIB, JAK3, PABPC3, DENND4B, OR52J3, SLC7A13, NDRG3, SOX17, KDM5B, TUBGCP3, TPPP, MAPK1, FXYD7, NCSTN, DPM2, IL2RA, NDP, NUDT5, SMARCA2, GALNT8, SDC4, TNIP1, PREP, SCN11A, GJB2, STIM2, FGF7, TIMP1, CRY1, TSPAN32, MCIDAS, SIN3A, IER3, NSUN3, SPTBN5, PFN1, MAPK4, PKP2, ST8SIA2, TYR, RBM46, LILRB1, HCST, FOXM1, WNT2, STX11, PDE4D, CSK, RAMP3, MAP1LC3C, OR1D5, RIPK1, HNRNPR, GFI1, DEFB104B, NYAP1, KLF6, NTRK2, ZIC1, TMEM64, SNRPE, FZD6, OCA2, LPAR3, SMC2, TIMP3, DDAH2, FXYD3, GJA5, MRPS2, DNAI4, KCNMB1, NOLC1, HSPD1, MYO3A, RAB3GAP2, PRKCD, DCX, PRCP, SFRP2, NOS1, SEMA3B, PHIP, MGLL, SCARA3, SZT2, DRD1, MZT1, SLC18A3, PRKRA, SPTBN1, TRAF6, PLCB1, NDUFA8, FOXO3, FAM110A, SLITRK4, POMC, NCBP2, NPR2, TOP2A, VPS28, HOXA2, EBI3, IL5, VHL, GPR6, PDCD6IP, GPRIN3, KNTC1, RDH5, FZD5, IL1R1, GSDMA, PVRIG, KIF18B, SLC25A13, ETV2, GOLGA8O, MTOR, DVL2, DHX29, EP300, FN1, TPH1, S1PR4, ILK, KDM1A, TNFAIP3, RHOG, NRG1, VCP, LGI3, INHBA, DDX17, NOTCH3, RYR3, MZT2B, PRKN, RHCE, TAF7, KRTAP11-1, PPARA, RPE65, RHNO1, RC3H1, SIRPA, LCLAT1, MYPN, FBXL14, LCA5, KLHDC1, STMN2, FPR2, KCND1, POU3F2, STAT6, SYTL4, MKX, LTK, ZNRF4, EAF2, SNCB, PTPN11, SMARCD3, FZD1, GRHL1, KIF3A, TERT, MPP2, CYBA, GPR143, KRT38, FOXA2, SLC9A8, NSMCE2, ISCU, FBXO2, GRN, HLA-E, WDR1, TPM3, ITGAL, GPR21, SERPINB5, ITGA6, KLF9, EPHA8, NAPG, COQ10A, SLF1, IL21, FASLG, USP15, JMJD6, LRSAM1, PPARG, SLC7A1, ROGDI, UBE2C, LAMTOR3, SCIMP, COQ8B, ID4, PAX3, GPR150, LRRC4C, FBN1, SIRPB1, IFT88, ISL1, PUM2, LIG1, SEMA4D, KASH5, MFSD2A, DIRAS2, MBTD1, GTF2H2, PLCG2, GPR15, NFKBIA, DNAJC15, SHQ1, JUP, HILPDA, CSF1R, TOP1, NR1D1, TSPO, TAF11L14, CXCL13, LAMA1, PDGFC, ULK1, SMCR8, SEMA4G, GSTM2, DNMT1, MAGED4, SIAH2, DUSP22, HNF4A, SLC7A5, NLGN4X, IQGAP1, RPL10A, GNB3, SOX4, IFNW1, EBAG9, OR6B1, MST1, PBRM1, IFIH1, EIF3D, PMAIP1, KRIT1, ETAA1, KCNN2, ZNG1F, KCNJ4, ZIC3, WNT5A, OR7C1, DOCK10, NOL3, TNFRSF1B, TMEM184A, WT1, SLC17A7, PSME3IP1, RETREG3, DHDDS, SLC12A2, SEMA6D, VAMP8, EPN3, PSMC3, KLHL22, PDK4, IFT56, SCO2, TRIP13, NCOA2, CYP8B1, PDGFB, SOCS3, NIPSNAP2, SFRP1, GAD2, KRT1, DPYSL3, OR8G5, H1-3, EN1, SASH1, MST1R, SPHK2, IFNG, SPAG4, UBASH3B, PPP1R3F, PLAUR, ECPAS, DRD2, EMG1, GPR3, PWWP3A, DNM1L, MAP2K6, HOXA3, PRKD1, ZCCHC4, TUBB8, FECH, GAL3ST2, EPO, TRPV6, XRCC6, TRPV4, POLR2J3, HTR2A, KAT2A, EDA, PHKB, TRIM24, SRF, SIPA1L1, GZMK, IHH

Column: peerj-13-20467-s006.xlsx-c5_go_v2023_2_Hs_symbols-Unnamed_406
Genes (430): VAPA, PHKG1, TRAF3IP2, HSPBP1, SLC25A14, TRIM72, PTPN22, MACROH2A1, HEYL, ICAM1, KLRC4-KLRK1, SOCS5, POPDC2, PREPL, RNF31, FYN, OR8H1, PDE2A, SMCR8, SPTBN2, PYCARD, MCOLN3, NOS1, ZNF431, KAT7, S100A16, USF1, POU4F2, FAM110C, MUL1, USP17L2, TSPO, RARA, SH2B1, PROM1, PYM1, IFT54, VPS11, NAA11, TNIK, ETV4, GNRH1, KMT5C, SERP1, NOS3, SH3BP5L, GOLGA8Q, TARBP2, TSPAN6, MAPK6, SETD2, GTF2H5, FAM3B, HIVEP1, MGARP, HLA-DPA1, HEG1, SCN1A, MRPS21, NQO1, SOCS1, NDUFA9, SEMA5A, IFT22, PDGFB, PAX6, PCK2, LILRB2, WNT7A, VDAC2, SMC3, VPS29, SCRN1, IL20RA, OR52K1, GAD1, TUBGCP4, WNK1, ETS1, RHOH, PSMC5, NYAP2, ISL1, DEFA5, TGFB2, CSAG1, KCNMB2, FAM168B, KIF19, LACC1, SQSTM1, DHX33, SOX18, PRKCI, ROR2, FBXL15, PSMC4, GPR61, NSMCE3, TMEFF2, FRMD7, PKIG, PLK1, SIRT7, SEMA7A, LRRK2, MYO3B, DNM2, MLX, PRMT6, CXCL10, FOXN3, LLGL1, IL33R, STX1B, MAGED4B, WNT3A, SLC9A9, SOX8, PSMF1, OR7C2, SLC7A14, TREM2, KCNJ5, TARDBP, PYGO2, IFT81, LYN, NR1H4, SCGB1A1, PPAT, GSK3A, NAXE, MAPKAP1, LTN1, HNF4G, DDB1, SGPP2, STOX1, EPX, TNFSF13B, LPIN1, PRND, NOP53, MYH4, DMTN, STX19, NTRK3, TXN2, PDGFC, SRI, NBL1, DNMT3A, EPS15, RABEP1, PML, KPNA7, DDX18, IL4R, KIF3B, DLG5, PDGFA, MAPK10, CXCL14, PFN2, SMARCA4, DHX35, IL2RB, PTGS2, ULK2, KCND2, IL7R, PKP3, HLA-F, SLC25A21, FZD6, OPRM1, RBMY1B, SCIMP, RAN, ECT2, DVL3, DOCK11, TNC, NOTCH4, GPR151, RHCG, EPG5, MTR, LIF, TP53RK, HINFP, TAB2, GRID2, SIRT1, PCID2, ZNF107, SLC5A3, ERBB2, TTYH1, GJA1, TOP2B, SAE1, DNAI7, IFT57, STAU2, TRADD, NDFIP1, MAP3K7, IL5RA, MT3, UTP11, SLC12A2, TIAM1, EME2, TINAG, HTR4, EPHB1, HLF, FER, WFIKKN1, KRT39, MAOB, PAX2, PPARD, H1-4, EVI5, OR6C74, PPCS, RPL11, MAPK8IP2, DDIT4, HAP1, LOX, CPLANE2, TCAP, KRTAP12-1, HSF2, LAMA2, SLC6A7, PPM1K, KLF7, PLEC, ZAP70, OR1E1, NAT10, NMUR2, NECTIN2, PRKAA1, CYFIP1, GRHL2, FZD9, KCNMA1, LCN1, CYFIP2, TPM4, DERL3, FGF8, HOXB1, SLF2, GPR68, OR1F1, COQ10B, ZC3H3, DNAJC19, HNRNPU, DAGLA, JAM3, LEPROT, PGF, PHLDA3, PDE5A, RIPK2, INIP, IL6, FPR2, SRGAP2, RC3H2, H3C12, PDGFD, DPM3, IL1RN, SH3GL1, KIAA0319, HAND1, NID1, PAFAH1B1, ZW10, PDHX, NRG3, STX4, TADA3, NKX2-1, DTNBP1, FBN2, SCRIB, SDHA, GIGYF2, ERC2, SLITRK5, LAMTOR4, EDIL3, PRKCB, TDRD9, KDR, NUP85, POLR2K, UBE2A, JMJD7, SIRPG, GPR148, SLC12A3, NR1H3, SLC17A8, SLC1A1, TSC1, OGT, PPP1R3G, GJB3, GAL3ST3, GSTO1, TTC29, HTR2B, SUN2, HOXA4, DAB2, LPL, TMEM187, LDHB, SMARCE1, GALNT9, IFI16, DRD2, GLI1, TWNK, DPYSL4, NCBP2L, ECM1, LAG3, GCLC, NLRC4, FOS, MCM3, EPHA2, S100A12, TEX14, RBL1, GADD45GIP1, HMX3, IL10, ECSIT, TRIM69, DKK1, MEGF9, WTAP, IQGAP1, RDH8, DEFB114, RETREG3, NOS1AP, SEMA3C, UBE2I, FBXO21, SPAST, HERC5, SGK3, SIRT5, TAF9, KMT2A, TUBB8B, NSUN5, FASTKD2, TBX2, KAT2B, PTPRJ, SNRPF, KCNN3, RPL23, TNFSF11, EMX1, DSC2, FERMT1, SMAD7, PTPRD, PABPC4, TPT1, FOXO6, ITGAM, KLHDC10, EIF3E, SNCA, GPRC6A, LTC4S, MOV10, PLGRKT, RAB11B, KDM4C, NCOR2, MAPK3, NLGN1, PENK, NPFF, CSNK2A2, EN2, MGST2, FZD7, TMC1, MFGE8, RIF1, ITGAV, ISM1, OR6B2, TAF11L2, MAD2L1BP, ZIC3, IFIT1, GPR161, PGLYRP4, NUPR1, MYH3, GPAT2, SIRT2, DUSP3, RFX2, CSK, KAT5, GSDMD, DENND4C, EDDM3A, IL23A

Column: peerj-13-20467-s006.xlsx-c5_go_v2023_2_Hs_symbols-Unnamed_407
Genes (430): NOS3, NT5C, NR3C1, TREM2, ECT2, GNLY, LAMA3, TUBB3, TOP3A, OR6C75, IFT27, ZWILCH, MKLN1, PMPCA, ECT2L, RGS14, DENND5A, IL2RG, TRAM1, NPFF, H1-5, OR7D2, HAMP, PDE6A, TTYH2, SLAMF8, PDGFB, POLR2L, FGF9, HTR2C, ZBTB1, SMARCB1, PHKG2, PSMD10, KLF8, CYP1B1, PPARG, PTPN6, MTCP1, WNT10B, LMNA, OBSL1, FZD8, NDUFB1, VPS18, HK1, KCNJ6, ILDR1, SOCS6, GCLM, OR6B3, FARP1, SENP6, KIF14, PFN4, ETV5, IL23R, SKAP1, MALRD1, EML1, SNX12, TGFB3, GAL3ST4, FXR1, MUL1, KCND3, SEC14L1, LILRB3, HJV, PABPN1, RPL10, PTPRK, PLIN3, CSPG5, EPHB2, LAMTOR5, RHOJ, IFT70A, PRKAA2, NOTCH1, IFI35, NOX5, GPR155, DPYSL5, SMC4, YWHAH, DNLZ, IL4R, MCL1, NXT2, HBB, PPCDC, SLU7, SMARCA2, GPR62, WNT5A, TNKS, GAL3ST1, SMC5, EVC, TCAF1, SLC10A1, TXNIP, SELE, FOXA2, EMX2, LRP5, PDE4A, LRG1, KAT5, LCN2, LDHC, NUP88, VAV1, RCHY1, MET, HLTF, IL2, MYC, LILRB1, MAPT, TFAP4, MAP2K3, PPARA, ZMIZ1, MED1, DTL, EPS15, SCYL2, HAND2, OR52K2, NSMCE4A, TAL1, OR1E2, SLC27A1, YLPM1, TAF10, DHX38, SAR1A, VPS33A, PAK1, DDX1, KDM5A, IGF1, STK11, H3C13, CPS1, HNF1B, JCHAIN, FBXO22, TBX20, PGR, DLX5, HTT, MAD2L1, HOXA5, HGF, IKBKB, MICA, ISL2, PDK1, UBE2L3, PCSK9, LBH, DAGLB, PER1, SNRPG, SH3PXD2A, DEFB118, GUCA1A, TNFSF4, DEFA6, UBE2B, MT3, DOCK6, CYTH1, SREBF1, ITGB1, HTR2A, OIP5, PHB1, TUBG1, KLHDC2, SLC18A1, MTMR2, USP18, SCN1B, NRCAM, SLC5A6, TRDN, FAM161A, DES, MLXIP, IL20RB, GAD2, LAG3, ERAP1, DRD3, HSF2BP, NDFIP2, PRKDC, LGI1, MIA3, GP1BA, GPD2, G6PD, HLA-G, SYBU, LRRN1, CSMD1, FBXL16, LZTR1, SOCS3, TINAGL1, S100A8, PNKP, PTPN1, RILP, NAA40, SERPINH1, EIF3F, MYH6, GRIN3A, ZNF112, SELENOK, PYDC1, SH3BP4, ERBB3, RAB12, PDGFD, SLC7A2, PCK1, ZEB1, NR4A3, DOC2B, PLA2G3, SRGAP2C, DLC1, TMIGD3, DAGLA, GRHL3, ITGA2B, NCAM1, COQ2, TUBGCP5, GPT, PIAS4, NCBP3, SIPA1, SLFN11, ENDOG, TUBB1, MAPK7, TASL, RPS6KB1, VAPB, SETDB2, TRIB1, KCNMB3, N4BP2, RAD17, STYXL1, GOLGA8G, PRNP, PTPRM, TMC2, ORAI1, HOMER2, SLC25A15, RAP1A, MT-ND2, FERMT2, HES1, SLC39A14, PKMYT1, EVL, PDE2A, ICAM5, PTEN, TMEM214, ING3, GPR152, ITGAV, FOXP3, EDN1, KATNAL1, TMEM230, PDGFRA, SDHB, KLRF2, TNS1, SH3GLB1, PPP1R13L, TENM1, NLGN2, MINK1, NAV1, MAGEE1, NOG, PROC, SEMA3D, INO80, IL6, WFIKKN2, PCNA, DESI1, HLA-DPB1, KRTAP12-2, KCNN4, PAX5, PLEKHA1, VEGFA, IQGAP3, LPIN1, NDUFAB1, KRT4, PSMC5, KCNN2, RHD, GJA4, GALNTL5, RBX1, QPRT, RNF113A, RPL14, RMI1, HOXB2, TTN, GOLGA8R, SLC12A4, CXCL12, UPF1, DNTTIP1, IFTAP, STX1A, GPHRA, ZNF675, TTLL1, MAD2L2, REN, SLC6A8, KIF1A, SLAMF6, MAPK1, TRIM7, EVI5L, SCRIB, UNC13A, TTC4, DPY30, TAF11L3, FAM3C, STX7, KCNA5, TRIOBP, RABEP2, NT5C3B, RNF41, SEMA5B, TRIO, NKX2-2, NRG4, SLC9B2, GSDME, KIF3C, KCNAB1, NOD1, FZR1, SOX9, SLC25A46, PRKCE, IFI27, PROX1, MCRS1, IFNA1, KREMEN1, SHH, SLC18A3, DYNC2H1, L3MBTL1, HNRNPK, SP8, PRPF19, TDRKH, GLI2, KIF13B, TNF, SLITRK6, NID2, CXCL16, GPR4, FASTKD3, GSK3B, EPS15L1, CSNK1A1, MLH1, EPHA4, S100A2, HFE, NCKAP1L, MAPK9, PPTC7, SPTBN4, STAC, FRMPD4, MRPS22, SOD1, PPP2CA, KLRC2, SMURF1, DNAJA1, FZD9, FOXO4, DDX19A, SPATA46, RBL2, MAPK11, NEURL1, DVL1, PLK2, OR8H2, DUSP6, SDCBP, GJB6, IL12A, SERPIND1, DHX36, TRPV1, UTP14A, RPE65

Column: peerj-13-20467-s006.xlsx-c5_go_v2023_2_Hs_symbols-Unnamed_408
Genes (428): TNS2, CYTH2, LHCGR, GCSH, MAD2L2, FBXO5, SCGB1A1, CTDSPL2, IFNA2, NPNT, PNPLA8, KLF9, SFRP1, TOP3B, SEMA7A, TUBG1, CSNK1D, GSTP1, NPAS1, SEMA4C, NUCLEOLIN, WNT1, PDZK1, GPX1, PABPN1L, NLGN3, PDE6B, GABRA1, NKAPL, SLC27A2, DPP10, GJA5, SLAMF8, SHCBP1L, SEMA3A, VTI1A, DEFB1, PDCD6IP, F10, ISLR2, TBX3, PDK2, TBC1D7, PRCP, FBXO27, ITGB3, GPER1, TREX1, URI1, INHBA, CXCR2, DYNLT1, SLC1A1, FAXDC2, MRPS23, FGFBP1, KRTAP12-3, FBXL17, IL20RB, PTPRO, MUSK, PRKCG, MCOLN1, ITGAX, IGF1R, KCTD19, DEUP1, PTK2, YTHDC1, ETV6, PRDM16, GAB1, SLC6A1, NOG, HCN1, SLX1A, EPHB3, EPS8, FSD1, IGF1, RNF185, KIT, VAV2, REST, NUB1, KAT7, PDE1B, OR8H3, OAS2, EDNRA, PLS1, NSDHL, HMGA1, TTYH3, TUBG2, TAF11L4, PSMC6, OR6C1, SH3GL2, EPS15L1, RPL28, TERB2, DLG1, HES5, TNF, PAX6, CDC50A, MLC1, TCAF2, MEAF6, COQ3, GALC, PDGFRB, TRIM10, NTRK2, MYO1C, HFE, HSPA1L, SNF8, KCNJ8, SPOP, RAB13, FAT3, TNFSF9, PYDC2, SLC12A2, GOLGA8H, ZBTB16, TAF12, MAD2L1, OR7D4, LIN7A, NDUFB1, TTLL3, PSEN1, MAGEE2, MICAL1, HNRNPU, SOST, STK25, IFIH1, SMPD3, NCLN, H1-6, SLC6A9, SOS1, FGF1, PRDX3, PIBF1, GP2, KIF26A, MBOAT1, MKKS, G3BP1, CSRP3, GPT2, PPIA, NKX2-5, CRACR2A, DOCK7, PTPN2, DOP1A, MAPK8, TRIB2, SIPA1L1, INHA, ROMO1, TUBGCP6, LBX1, RYR1, ING4, TYK2, PF4, RHOQ, HTRA2, ENG, FFAR2, PPARD, FSCN1, ZBTB35, DYNC1LI2, IL25, RFFL, KLHDC3, SMARCA4, PROZ, SLC12A5, CYRIB, NRN1L, TNFAIP6, HTR6, NOTCH2, KRT40, IGHMBP2, FOXC1, SH3PXD2B, PHC1, IRF2, SCN2A, XBP1, SPAST, GOLGA8S, SIDT2, PHB2, USP27X, KLRF2, NT5C1A, PHLDA2, DTX3L, DVL2, WNT7A, TBP, EZH2, HLA-DQA1, UBE2S, TFDP1, SREBF2, LMNB1, GALNTL5, NRP1, KIF5A, EHD1, LRRN3, MICB, NDUFS3, SAR1B, SEMA6A, IL21R, TBK1, DEFB124, HYAL3, GSC, FAM3D, DAGLB, KRIT1, KCNAB2, KIF1B, MTCL1, MAP2K7, KCNE1, KCNQ2, EVC2, SPDYA, SH2B2, SRPX2, UBE4B, PDGFC, IKBKE, MAGED2, SEMA3E, RPL26, TRAM1L1, DRD4, ITGA5, TGFBR1, KDM5B, KCNMB4, LAPTM4A, TWIST1, DESI2, PTPRM, LDB1, RBM10, JUNB, PRKACA, DHX9, EPHB2, SDHC, IL6R, TNC, HOXB3, TESK1, PDE4B, DAPK1, SDC1, PRKRA, GPR63, VPS33B, NQO1, HOMER3, DMTN, MAPK12, GKAP1, LPIN2, ORAI2, IL31RA, VIL1, IFNA10, PTPRC, IL12B, EN1, MYH7, LAMA4, INS, STX1B, NCKAP5L, MIB1, LAMP1, FAM161B, RAP1B, HHIP, NOX1, SLX9, OR6C76, TRIM71, NPM1, MARK1, DNAL1, HLA-A, OLFM1, SMARCC1, KIF1A, PRPH2, CXCL17, YWHAZ, EIF3I, STXBP1, FOXS1, TMCO1, SETD2, DNAJC10, HOXA6, EED, TNKS2, MLH3, GPHRB, NDST1, NUP93, MLXIPL, NCKAP1, GPR158, NAIP, DHCR24, MEF2C, PLK3, SLC25A17, RAD21, ZNF335, DOCK2, GUCY1A1, RMI2, POLR3A, OCLN, ICE1, SDC4, KCNQ1, PSMD9, RICTOR, SLC8A1, RNASEK, TWSG1, TOGARAM1, PALS1, TRPV4, STAM, HCRT, HAP1, GPR153, PPCS, PADI2, RPS14, PMPCB, OR52L1, LILRB4, LDLR, TXNRD2, NADK, DHX8, ERBB2, ZWINT, PLA2G4E, VCP, PPARG, MAPT, MAGI2, EDN2, H3C14, DDX19B, SCAP, NRARP, SLC7A3, GRIP1, RABGAP1, PRKAB1, STAC2, GALNTL6, DRAM1, TRPM6, FXR2, SERPINF2, PLPP3, SYNE1, SNX3, SP1, EML3, PLA2G1B, ZEB2, ERBB4, SLAMF1, PDYN, REC8, S100A9, HNF4A, TRIM27, DDX21, PIDD1, L3MBTL2, SLC18A2, KLRK1, GLI3, UTP14C, NAV3, SPRY1, G6PC1, SLC5A8, DRD1, SNAP29, MTCP1, ILRUN, LRP2, SERPINE1, TRPC5, SYK, RBM46, SEMA4D, SLC12A3, LSM10, HBP1

Column: peerj-13-20467-s006.xlsx-c5_go_v2023_2_Hs_symbols-Unnamed_409
Genes (431): SYNGAP1, RCC1, NUP98, FOXC2, NCKAP1L, IL6ST, SRF, MAGI1, SPC24, MAPKAPK2, PF4, PADI4, PIERCE1, SLC15A2, GOLGA8T, SP3, PDE6C, ITPR1, SEMA6B, NGDN, OR6C2, HOXB8, ZNF143, HCN2, SEPTIN1, PTPN22, S100P, EIF3L, FAM47E, DAPK3, IGF2R, TNN, HEBP2, FFAR3, DHX9, NT5E, PDLIM1, USP47, GALT, IL22RA1, PLXNA1, WNT10B, SLC8A3, SH2D1A, SIRT1, MKS1, HOXA13, IGF2, FBXO2, PTPRS, RFPL1, RAB17, CTNNB1, MAGEA2, PLCE1, KCNE2, PIK3AP1, PPT1, IFNA13, DNAAF1, FBXO3, RABGAP1L, PRPF8, EML4, ITPKB, EPM2A, SLC7A11, FRS2, RRM1, KPNA6, KCNJ8, PDGFD, NRP2, TGFB1, TOGARAM2, KLHL12, MTDH, EEF1B2, XBP1, MINAR1, TBX2, SSRP1, NOS2, FYN, KIF26B, KIF5B, SLC27A3, DNAL4, KRT4, EN2, PRMT2, IL3RA, MAP3K7, NDC80, IL27, PRELID1, PRKACA, PAX2, TBXA2R, HOXA7, LGALS13, HOXA1, F2, ST8SIA2, SNAPIN, TF, UIMC1, SCN2B, TOX, LRP3, STAC3, OR1G1, ERC1, GAPDH, MAPK9, KMO, NKX3-2, SLC4A2, INTU, FBXL18, HLA-DQA2, LSM11, SLC18A3, DOP1B, SIPA1L2, DIAPH1, POFUT2, PDE4C, NR1D1, STAM2, KAT8, PRRX1, NRXN1, DDX28, IFNB1, GALR2, PRKRA, KIF1C, FGF10, MALT1, SLX1B, MARK2, ZBTB16, PRKAR1A, PENK, ZDHHC5, GABRA2, GPX1, ITGA1, DPPA2, STXBP2, UBAP2L, DUSP1, IFITM2, PRKD1, TFDP3, LIMK1, GUCY1A2, FGFR1, SPAG5, PDPK1, HOPX, LPIN3, PLEKHF1, DVL3, HCFC1, L3MBTL3, SLC6A14, GPR156, TCF7L2, PYDC5, KCNB1, LBX1, MLST8, DZANK1, HSPA2, NPPA, INHBA, KCNN1, PPIB, VPS35, TGFBR2, SLC39A8, TNFAIP6, CST4, RAD21L1, IAPP, TRIB3, SNX33, DET1, IKBKG, DHH, SERPINB7, KDM5C, LDB2, SCFD1, OGFOD1, HCN1, TRIM58, SHLD2, PSMD10, SMARCC2, ITGAV, ERBB2, TYMS, SYNE2, SLC16A1, SLC12A6, KLHL15, DEFB103A, TWF1, CIMIP2B, GRM7, MYL7, FUT9, PLXNB3, TOR1A, PPP1R12B, RNASEH2A, FZD3, SDC4, GPX4, NCKAP5, EHD3, EPHB6, PTPRU, OR6F1, TAF11L7, TTC36, POLH, NT5C1B, MYO5A, EVX1, OR1F1, MESP1, VPS4A, DIO2, SYNDIG1, KCNJ9, MNT, PTH, RPS6, EXOC3, TESMIN, KRT5, H1-7, VAV3, GABBR1, ZFYVE9, EDN3, NSD2, SLC1A3, INSC, CXCR3, SEMA3F, TSC1, GPR171, ZBTB46, HHLA2, TUBGCP2, KIF17, TPR, SCN11A, GSC2, SPIN1, KCNAB3, LMNB2, RYR2, VTI1B, MAD2L2, NDUFB10, PSMA1, LAMA5, GREB1L, DSE, SFTPD, MAPK13, GTF2I, KCTD6, ROBO1, SLC9D1, NR1H2, CYTH3, MBOAT2, RIPK2, LAPTM4B, UNC80, G6PC2, GPAM, GBP1, PLK5, PPL, OR8I2, ING5, XCL1, NPAT, DPP6, ZSWIM6, USP29, PTK2B, HTT, SHTN1, OBSL1, PRKAB2, POLR3B, GPI, RPL27, UNC119, SLC25A18, RHOT1, F2R, CYTH1, IFNG, DRAM2, SEC14L1, NXN, RNF112, PTMA, INO80, MAGEF1, UTP15, DENND4C, TRIM72, SDHD, NADK2, TNS3, DBI, PYCARD, GLMN, KITLG, TCIRG1, KDM1B, G3BP2, PHC2, ENO1, NPAS2, GPR65, HEXIM1, TRPM7, TRIM45, RETN, MICAL2, PAF1, DNAJC3, OR7E24, VPS18, SCNN1A, CSNK2A1, DDX20, HIF1A, INHBB, SPOPL, SEMA4C, RFX2, HLX, HLA-DPA1, PDK3, CXCL2, VILL, MED1, DLG5, LDB1, PDS5A, IST1, PDXK, LIN7B, GLP1R, ODAD3, FBXO7, SIRT2, ECHDC3, LAPTM5, PF4V1, KRTAP12-4, H3C15, COQ4, MCOLN2, SLC7A4, CRYL1, ERBIN, DOCK8, TRAM2, MRPS24, GFPT1, SEMG1, SPINK1, NLRP14, NRP1, SMARCB1, GJB6, PRDX5, PIGQ, NDRG1, SFRP2, SFRP1, SNRPN, ITGB2, TTLL6, LRRTM1, MRC1, NDST2, UQCC2, PIH1D1, EDNRB, KIT, SOS2, GABPA, SMN1, HMGXB4, SNX1, NOS1, IL12RB1, OPHN1, TNFRSF11A, PIAS1, ORAI3, TRPA1, PAX8, MYH9, FBH1, DSTYK, UBE2N, MYH7B, IL21, MVP, SUMO1, RBM24, LHFPL4, RPS27L, MBP, STX2
